Paper: PMC4236423 (part 2 of 2)
Source: Rummagene, which extracts columns of genes from supplementary tables. Genes are given as human symbols even where the study used another organism, and not in the table's order.

Column: 13041_2014_83_MOESM14_ESM.xls-UbiquitousInSpecificRegions-Unnamed_0
Genes (814): A2M, ABCA3, ABCC8, ABCG2, ABLIM1, ABLIM2, ACAT1, ACAT2, ACSBG1, ACSL6, ACSS1, ACTN2, ACTR3, ACTR3B, ADCY3, ADD3, ADGRA3, ADIRF, AEBP2, AGPAT4, AGT, AHCTF1, AHCYL1, AHDC1, AK1, AKAP9, ALDH3A2, ALDH4A1, ALDH6A1, ALDOC, ALG5, AMER2, ANAPC11, ANK2, ANXA11, APLN, APOL2, APPBP2, ARAP2, ARB2A, ARGLU1, ARHGAP23, ARHGAP44, ARHGAP5, ARHGEF10L, ARHGEF17, ARNT2, ARPC1A, ARPP19, ASPHD1, ASTN2, ATCAY, ATOX1, ATP2B3, ATP5F1B, ATP6V0D1, ATP6V1C1, ATP6V1H, ATP8A1, B2M, B3GAT1, BAD, BAMBI, BBX, BEGAIN, BEND5, BEX2, BEX5, BID, BIN1, BLOC1S2, BLVRB, BMERB1, BNIP2, BOD1L1, BTBD3, BTBD8, BTBD9, C14orf132, C18orf32, C1orf198, C1orf54, CA10, CACNB4, CADPS, CALM1, CALM3, CAMK1, CAMK2N1, CAPNS1, CAST, CBL, CBR1, CCDC144A, CCDC90B, CCP110, CCSER2, CD4, CD81, CD83, CDC14B, CDC37, CDC42, CDC42EP4, CDH18, CDH2, CDK14, CDK2AP1, CDK5, CDK9, CDKL5, CDKN2D, CDS1, CELF2, CELF3, CELF4, CEP85L, CERS6, CFL1, CFL2, CGNL1, CGREF1, CHN1, CIT, CITED4, CKMT1A, CLDN5, CLEC3B, CLIP1, CLIP4, CLSTN2, CLTA, CLU, CMSS1, CMTM6, CNN3, CNP, CNRIP1, CNTN1, CNTNAP2, COA6, COL16A1, COL6A1, COPS4, CORO6, COX5A, COXFA4, CPNE5, CRTAC1, CRYBB2, CSE1L, CSRNP3, CST3, CST5, CSTPP1, CTDSP1, CTIF, CTNNA1, CX3CL1, CYRIB, DAAM2, DBN1, DCAF11, DCP1A, DDAH1, DDR1, DDX3X, DDX54, DEAF1, DENND5A, DENND5B, DGCR8, DISP2, DLC1, DLG3, DMRTC1, DNAJB14, DNAJC3, DNAJC6, DNM1, DPM3, DPP6, DPYSL3, DPYSL5, DRC11, DROSHA, DTD2, DTNB, DUSP23, DUSP3, DUSP6, DUSP8, DYNC1I1, DYNC1I2, DYNLT3, DZIP3, EAPP, EBPL, ECHDC2, ECSIT, EEF1A1, EEF1A2, EFR3B, EFS, EGFL7, EGLN1, EHD1, ELL2, ELMO1, ELOVL4, ELP2, EMC4, ENDOD1, ENPP4, EPAS1, EPB41L3, EPDR1, EPRS1, EPS15, ERC2, ESYT2, ETS2, EXOSC10, EXOSC9, EZR, FADS2, FAM107A, FAM135B, FAM171B, FAM219A, FAM241B, FANCL, FBXL2, FBXO41, FBXO9, FBXW7, FCGRT, FDFT1, FDXR, FERRY3, FGF12, FGF9, FIS1, FLOT2, FNBP1, FNTA, FOXJ3, FOXN2, FOXP1, FRYL, FTHL17, FTL, FXR1, GAB2, GABARAPL1, GABBR2, GABRB2, GALNT14, GALNT16, GALT, GAP43, GARIN5A, GATM, GCA, GDAP1L1, GFOD1, GHITM, GIGYF2, GLCCI1, GLRX2, GLS, GLUD1, GLUD2, GLUL, GNG7, GOLIM4, GOT1, GP1BB, GPANK1, GPM6B, GPR162, GPRC5B, GPRC5C, GRIA2, GRIA4, GRM5, GRN, GTF2A1, GTPBP8, GUCA2B, H2AC17, H2AC20, H2AX, H2BC9, H4C16, HABP4, HADHB, HCRT, HES4, HGSNAT, HIGD1B, HINT1, HIP1R, HIVEP2, HLA-B, HLA-C, HLA-E, HLF, HMBS, HMGCR, HNRNPA2B1, HNRNPL, HOMER3, HPRT1, HSD17B11, HSD17B4, HSPA12A, HSPA8, HTRA1, HTT, ICA1, ICAM2, ID4, IER2, IFI27, IFITM2, IFITM3, IGF1R, INPP5F, INSIG1, IRAG1, ISCU, ITGA7, ITGAV, ITGB1, ITM2C, JAGN1, JAKMIP1, JAM2, JAM3, JDP2, JMJD7-PLA2G4B, JPH4, JPT1, KANK1, KATNBL1, KCNJ10, KCNJ3, KCNMA1, KCNMB4, KCTD12, KHDRBS1, KIAA0319, KIAA0408, KIAA1549L, KIF13B, KIF3A, KIF3C, KIF5A, KIFAP3, KIFC2, KLC1, KLF16, KLF9, KLHDC9, KNDC1, KRABD5, KRT222, LAMB2, LEPROT, LGALS1, LGALS8, LHFPL6, LMNA, LRFN4, LRIG1, LRPAP1, LRRC20, LRRC37A2, LRRC49, LRRFIP2, LSM14A, LSS, LYPLAL1, MAGED1, MAGI3, MAN1C1, MAP1B, MAP2, MAP2K4, MAP3K9, MAP4K4, MAP6D1, MAP7, MAPK1, MAPK6, MAPRE3, MARCKS, MARK2, MAST1, MATCAP1, MBD2, MBD3, MCM7, MDH1, ME3, MED13, MEF2A, METRN, METTL13, METTL9, MFSD12, MKRN1, MLF1, MLLT11, MMD, MMGT1, MMP17, MON1A, MPC1, MPHOSPH10, MPST, MRPL15, MRPL28, MRPL37, MRPL46, MRPS15, MRPS25, MRTFB, MT-CO1, MT1A, MT1B, MT1H, MT2A, MTCH1, MTIF3, MTMR14, MTPN, MTURN, MTX2, MVK, MXI1, MYLK, MYO10, MYT1L, NAA25, NACAD, NACC2, NAGPA, NANOS3, NAP1L2, NAP1L5, NAPA, NAPB, NAXD, NCBP2, NCEH1, NCOA7, NCS1, NDRG2, NDUFA11, NDUFAB1, NDUFAF1, NELL2, NENF, NETO2, NEURL1, NFAT5, NFE2L2, NFU1, NGEF, NISCH, NKAIN2, NKRF, NMNAT2, NOL8, NOVA1, NPC2, NPM2, NPTN, NR2F1, NRCAM, NRSN1, NRXN1, NRXN3, NSF, NSMF, NT5C2, NTRK2, NUAK1, NUCB2, NUDT14, OAT, OCRL, OGFR, OGFRL1, OLFM1, OPCML, ORMDL1, OSCAR, OSCP1, P2RX6, PACSIN1, PAG1, PAK2, PALLD, PALM2AKAP2, PAM, PAPSS1, PCBD1, PCCA, PCDH17, PCGF5, PCM1, PCNX2, PCP4L1, PCYOX1, PDAP1, PDE4A, PDE4DIP, PDE8B, PDPK1, PDZD8, PEA15, PEG3, PEPD, PGAP4, PGK1, PGM2L1, PHOX2A, PHYHIPL, PIANP, PILRB, PINK1, PLAAT3, PLAAT4, PLEKHG3, PLPP1, PLPP3, PLXNA1, PMP2, PNISR, PNMA3, PNN, PODXL, POLD4, POLR2J, POLR2K, POLR3GL, POMZP3, PON2, POTEF, POU3F2, PPARD, PPM1B, PPP1R12A, PPP1R16B, PPP1R3C, PPP2R3C, PPP3CA, PPP3CB, PPP3R1, PRAC1, PRDX4, PRDX5, PREPL, PREX1, PRICKLE1, PRKAG2, PRKAR1A, PRMT7, PRNP, PRPF8, PRPS1, PRSS2, PRUNE2, PSD3, PSMC1, PSMC2, PSME3IP1, PTGDS, PTMA, PTP4A2, PTPDC1, PTPMT1, PTPRK, PTPRZ1, PTTG1IP, RAB11FIP3, RAB14, RAB15, RAB24, RAB31, RAB3IP, RAB40B, RAB4A, RABGGTB, RANGRF, RASSF4, RB1CC1, RBFOX2, RCAN2, RCN2, RDH11, RETREG1, RGCC, RGS12, RGS7BP, RHOC, RIDA, RNF112, RNF114, RNF141, RNFT2, RPA3, RPL37A, RPL41, RPS27, RPS29, RPS5, RPS6KA2, RTL5, RUNX1T1, S100A13, S100A6, SACS, SAFB, SALL2, SARNP, SATB1, SCAF11, SCD, SCD5, SCG5, SCRG1, SDCBP, SEC11A, SEC14L1, SELENBP1, SEMA3B, SEPTIN3, SEPTIN8, SERF1A, SERPINE2, SETBP1, SEZ6L2, SFXN5, SH2D5, SH3GL2, SH3PXD2A, SHC3, SKIC3, SLC1A2, SLC1A3, SLC20A2, SLC22A17, SLC25A23, SLC25A27, SLC25A4, SLC25A5, SLC35F3, SLC44A1, SLC44A2, SLC4A3, SLC8A1, SLIT3, SMARCA5, SMARCE1, SNAP25, SNAP91, SNN, SNRNP200, SNRNP70, SNTA1, SNX10, SNX27, SNX29, SOX2, SOX8, SPATA2L, SPINT2, SPNS2, SPOCK1, SQLE, SRCIN1, SREBF1, SRPK2, SRRM4, SSBP3, ST13, ST6GALNAC6, STK11IP, STK39, STMN1, STMN2, STMN4, STX16, STXBP1, STXBP3, STXBP5, SULT4A1, SUPT16H, SUZ12, SV2B, SWAP70, SYT12, TAF13, TAF1C, TAF9, TAOK3, TBC1D9, TBC1D9B, TCEA1, TCF12, TCF4, TDRD7, TEX2, THY1, TIMM17A, TIMP2, TJP1, TLCD3B, TM9SF4, TMED10, TMEM130, TMEM151A, TMEM170B, TMEM178A, TMEM229B, TMEM278, TMEM70, TMSB10, TMSB4X, TMT1A, TMX4, TNFRSF21, TOMM40L, TOMM5, TPPP3, TRA2B, TRAPPC9, TRIB1, TRIM11, TRIM8, TRNP1, TRO, TSFM, TSG101, TSLIG3A, TSPOAP1, TST, TTC3, TTC9B, TTLL7, TTYH1, TUBA1B, TUBA4A, TUBA8, TUBB2A, TUBB3, TUBB4B, TUBB6, TUSC3, TYRO3, UBE2A, UBE2N, UBE2NL, UBOX5, UBXN2A, UBXN4, UCHL1, UCHL5, UGP2, UNK, UQCRC1, UQCRFS1, UQCRH, USP15, UTS2R, UXT, VARS2, VDAC1, VEGFA, VIM, VWA1, WASF1, WASF2, WASL, WNK1, WWC1, WWOX, YPEL4, YPEL5, YWHAG, YWHAH, YY1AP1, ZBED3, ZBTB20, ZCWPW1, ZDHHC11, ZDHHC14, ZDHHC9, ZHX3, ZMIZ1, ZNF219, ZNF322, ZNF365, ZNF483, ZNF704, ZNF717, ZNF780B, ZNG1B, ZNRF3, ZSWIM6
